Paper: PMC8447724
Gene lists read by software from the paper's tables and supplementary files (Rummagene). Names were converted to human gene symbols, whatever the organism studied; row order is not kept.

Column: main.nxml--Codon_in_Reference
Caption: comparison with the frequency of 100% seen in other SNVs in the spike region (**Table 3**)  The SNVs in the spike region of the genome of the samplesGATTATGTGCATTTCGCACCA
Genes (6): GCA, GGT1, FBN2, GLYAT, CAT, TAT
